Gene lists read by software from the paper's tables and supplementary files (Rummagene). Names were converted to human gene symbols, whatever the organism studied; row order is not kept.

Genes (16): RPS18 RPS16 RPS17 RPS23 RPS5 RPS27 RPS13 RPS28 PSMD1 RPS24 RPS25 RPS26 RPS20 RPS15 RPS21 RPS19
Column: AJMB-14-10.nxml--Unnamed_0
Caption: S1S2S3S4S5S6S7S8S9S10S11S12S13S14S15S16S17S18S19S20S21S22S23S24S25S26S27S28

Paper: PMC9017471
